Gene lists read by software from the paper's tables and supplementary files (Rummagene). Names were converted to human gene symbols, whatever the organism studied; row order is not kept.

Genes (25): SVIL, TET1, SMCHD1, ACTG1, SF3B3, SPTBN1, CKAP5, TET2, PI4KA, KIF11, MYH9, GCC2, DOCK7, OGT, TET3, MYH10, USP9X, PDCD11, REST, MYH14, AMOT, SBSN, MATR3, HNRNPU, MYO5B
Column: abb9149_Table_S1.xlsx-TET3S_segment_2-Uniprot_ID
Caption: Table S1

Genes (30): LUZP1, AMOT, NAT10, IPO7, MYO1E, PARP1, SBSN, MYH10, HCFC1, SF3B3, CHERP, HNRNPU, OGT, RBM25, UPF1, SF3A1, RAI14, JAK1, RBM10, SRRT, MATR3, DSG2, GTF2I, WDR11, DHX9, TET3, ACTG1, MYH9, IPO5, KIF11
Column: abb9149_Table_S1.xlsx-TET3S_segment_3-Uniprot_ID
Caption: Table S1

Genes (787): PWP1, SIN3A, RBM4B, PBX1, XRN1, PHF8, MCM7, CPVL, TAB1, MRPS34, SEC24C, ROCK1, KRI1, PPP1CB, EXOSC5, PFKFB2, PRKAR2A, PSPC1, AHCYL2, CAPZA1, ANAPC7, EXOSC9, PSMD11, CPSF6, IFT56, TIPRL, DYNC2I2, PABPN1, SETSIP, RPL18A, RBM10, RPL24, MRPL24, IPO4, MDN1, RAD17, EIF3A, GTPBP2, LANCL1, CMSS1, PHF3, NKRF, NAP1L1, PHF6, CAD, SMC6, MRPL44, AGO2, MRPL4, DDX54, PAICS, RFC1, RPL21, FBL, EIF2S3, GTPBP1, ANKFY1, GNL2, DCAF7, AHCY, OCRL, RUVBL2, CPSF7, DDX50, SECISBP2, SF3B2, GTF3C1, BCLAF1, RBBP7, PSMB4, TRIM37, LRRC59, CCT8, NT5DC2, SPINDOC, PSMD2, CCT2, PRRC2A, ACOT9, STUB1, SMC1A, HNRNPUL1, DCAF8, EXOSC2, RPL14, G3BP1, MCM5, MRPS18B, PFKFB3, DAP3, ILF2, CDK5, GYS1, AFG2A, COPA, OBI1, POLR2B, TYK2, SLC25A5, SFPQ, RTCB, ABCF2, KARS1, PUF60, DDX28, ABI1, CCT7, IK, EIF3D, KPNB1, PSMA4, CARM1, DDX1, EBNA1BP2, PSMA3, TRMT1L, HSPD1, U2AF2, SUPT5H, DDX39A, MRPS35, TMPO, DDX5, AHCYL1, TRAF2, FLNA, TUBB4A, GPATCH11, ZC3HAV1, ZNF598, HSPH1, RPL9, SPIN1, KLHL25, PCID2, METTL13, ZNF629, UBR5, SF3A1, GIGYF2, USP10, G3BP2, SRPK1, MCCC2, YTHDF2, ASCC3, TRIM25, STAU1, SUN2, SLC25A6, PPP6R3, RSBN1L, RSL1D1, MRPS2, CSDE1, TRIM27, SMAD3, RUVBL1, TCF25, CLNS1A, ARHGEF2, EXOSC7, EIF4E2, EIF4G3, CCT3, TBL2, TRIM28, CCNK, DDX56, PSMA6, SAMHD1, XRN2, HUWE1, CCT6A, SERBP1, BOP1, PHKB, ILF3, CDC23, PRC1, POLRMT, TMA16, XRCC6, DPM1, PRDX6, SEC24B, PSMC5, RBM27, H1-10, OTUD4, INPP5K, CCT4, RANBP10, YBX3, BAG5, MEPCE, DDX52, CHERP, YTHDF1, SRSF5, H1-2, CNP, HNRNPA3, TAOK2, CLASP1, SLC25A3, RBBP6, TUBB2A, POLDIP2, ABRAXAS2, ERAL1, RPS13, GTF3C5, H1-3, TET2, RPL4, RFC2, TRIM26, RFC3, SLBP, RPL27, BRIX1, PPP6R2, TCP1, NAT10, RBM7, FOXRED1, IARS1, GYG1, ANAPC1, ELAVL1, GLYR1, VARS1, IGF2BP1, BAG2, CAMSAP3, IPO7, RPL17, THRAP3, FBXW8, EIF4A3, MTREX, NUCLEOLIN, ABCF1, SNRPB2, CAPZB, LENG8, DCAF1, XRCC5, PHGDH, KCTD12, DNAJA1, CDK12, HSPA4, MAP7D2, FBXO3, TRA2B, EEF2, EIF4E, RPS3A, GTPBP4, CDK4, PUSL1, PURB, MAP4, QKI, MRPS31, RNMT, ANKHD1, DHX37, TENT2, HDLBP, EIF2AK2, AFG2B, GNL3, LUC7L2, PSMB3, MCM3, EEF1G, DDX55, KRR1, UBB, NONO, HDAC2, POLD1, TRIP4, ATXN2, CPSF1, ZNF207, THUMPD3, MRPS5, PPFIA1, LRP1, LRRC47, RPN1, PSMC3, PDLIM7, NAA10, LTV1, EFTUD2, DHX40, WDR36, OGT, CSNK1E, HNRNPA2B1, SMARCA1, PSMD3, AKAP8L, RPS12, SMC4, SEC16A, CYFIP1, GTPBP6, PRPSAP1, CLASP2, PABPC1, FUBP3, WDR11, MTA2, PRMT1, SLC25A13, MRTO4, MRPL45, PATZ1, RSBN1, NCKAP1, MRPL28, RBM39, RTRAF, HNRNPDL, LLGL1, MTHFD1L, DNAJA3, TIAL1, MRPL15, PSMA2, EIF4A2, N4BP2, RBM6, TFB1M, PSMD4, ZC3H7B, CDC5L, MRPS15, MID1, SRSF7, CSNK1D, HNRNPUL2, CPEB2, TUBA1A, MRPL19, TUBA1B, ZCCHC8, ZNF24, METTL9, ATP1A1, RPS5, NSUN2, EIF3E, DYNC2I1, SYNCRIP, BYSL, RBM14, MTA1, RFC4, DZIP3, CLTC, ALG13, TIMM50, CCDC8, ZFR, TUBB6, FTSJ1, MRPL38, PRKRA, FIP1L1, NUDT21, DDX41, PATL1, EBF3, LRCH2, HTRA2, YWHAH, PSMB1, PPP2CA, SRPK2, GID4, MAGEB2, SRBD1, EIF4G1, FARS2, AP2A2, HECA, YWHAZ, HOMER1, EXOSC6, FARSA, TRIM71, ANKRD28, DNAJB6, POLR2A, PLD3, PSMA1, SRSF9, SPTBN1, PCBP1, FOXK1, HNRNPA0, MRPL1, RECQL4, OBSL1, MRPS23, SLC4A1AP, MRPS27, MIB1, C17orf75, TARS2, RPL5, SEC13, SRSF10, USP7, BUB3, IQGAP3, HERC5, LARP7, PRDX1, SPTAN1, PSMD6, RPL15, CSNK2A2, SBF1, CYFIP2, RPLP0, IFT74, DRG1, IFT70A, PPIL4, FMR1, GNL3L, CKAP5, MYO9B, RPS4X, CUL7, HSPA5, MRPL3, PKM, DARS1, CCAR2, TP53, RPL10, SRSF1, HNRNPL, CPSF3, MRPL39, PES1, PRKDC, RNF213, NOC4L, HSPBP1, PELO, PCMT1, MRPL37, DIMT1, HNRNPLL, GID8, MRPS30, MAGED1, TOP3A, ZNF326, WDR6, ZC3H7A, CRNKL1, IGF2BP2, RARS1, FAM120A, PSMC6, SLC25A11, SPATS2L, LIN28B, PSMC4, SIRT1, IPO5, GLUL, CPEB4, CSNK2A1, U2AF1, RBM4, CCT5, CDC42BPA, CEP55, FUS, MRPL9, ANKRD17, IRS4, RPL19, RPL6, RPS9, KIF14, C1orf35, PTBP1, PFKL, FXR1, SUGP2, TUBB, NOP56, KEAP1, EPRS1, SAMD4B, LARP4B, NOP2, MAP1B, PRDX2, YWHAG, EIF3CL, PLCG1, GTF3C3, ATP2A2, WDR5, DDX21, ZNF512, AURKA, POP1, SRSF2, AIFM1, CEP170, MRPS22, ANAPC5, NDUFS2, DNAJC16, SEC23B, NPM1, DHX57, MOV10, RACK1, IMPDH2, SNRPA, ZBED5, TNPO1, PKP2, XPOT, CMAS, SF3A3, MAPK3, POLDIP3, SF3B1, HSPA9, PHKG2, SPOUT1, PPP2R2A, RPTOR, DHX9, RPL11, MATR3, PSMD12, DHX8, FAM91A1, SLC25A10, RPP30, PPP1CC, DDX18, RPL3, SF3B3, PSMA7, MEX3A, GEMIN4, ASCC1, MRPS7, TBL3, PARS2, PRPF31, EIF4ENIF1, CDK9, CACYBP, PPP6C, KIF7, SMU1, KPNA1, TUBB4B, APOBEC3F, CMTR1, ALDH18A1, PIP5K1A, BAG4, ASCC2, LARP1, RPS11, TAF15, VARS2, STRAP, ELAVL2, DHX15, SMN1, PSMD7, GRWD1, RPL7A, R3HDM1, WRNIP1, CDC16, DNAJC7, NOP53, RNF2, RBM28, RRP15, HNRNPAB, PTCD1, RBFOX2, MKLN1, RFC5, LARP4, CEP78, FBXO45, FLAD1, TUFM, SMC2, RRP1B, SF1, RIOK1, SMC3, STK3, C8orf33, RMND5A, MSI1, RPL8, MRPL16, MYH9, NCAPD3, RPL18, SSB, FHL1, HNRNPM, DSP, NOB1, ACACA, GRB2, EWSR1, CNOT1, MAP4K4, PTCD3, PSMC1, IFT52, ANKZF1, ADAR, KPNA2, NOM1, ZBTB24, CPSF2, TRMT2A, DDB1, UHRF1, AKAP8, DNAJA2, RB1CC1, MYBBP1A, ZCCHC3, MAEA, DDX20, ATXN2L, DDX3X, AIMP2, PELP1, RPSA, RBM5, U2SURP, PRPF40A, SNRPB, CAPRIN1, LYAR, AP2A1, DDX6, IGF2BP3, COPB2, PSMD1, UPF3B, RPL13A, PSMD13, YBX1, HELZ, SARS2, DUSP11, PSMA5, PRRC2C, NUP155, MRPS9, ASPH, MRPS26, USP15, CTNND1, ACAP2, RBM15, CDC27, PRPS1, DKC1, AP2M1, HTATSF1, JAK1, PSMD8, SFSWAP, PYCR3, RPS8, RPS6, PCBP2, DDX27, WDR26, MAPK1, HSP90AB1, LRPPRC, NUP93, HNRNPC, ARMC8, HNRNPD, PKN3, ANAPC4, SRRT, EXOSC10, XAB2, NUP205, KHSRP, USP11, ELP1, LRP4, CDC73, PRPF19, HDAC1, HNRNPR, MARK2, SMCHD1, RC3H1, DCAF5, DIS3, PPP2R1A, PURA, LARP1B, DYRK1A, DHX36, KIF2A, RBM17, TSLIG3A, TOP3B, RANBP9, MAZ, MARK3, ZC3H11A, PLK1, HAX1, RBM25, RC3H2, TRA2A, SNRNP200, STRBP, DHX30, ELP3, BRCC3, RPS2, H1-4, KNOP1, MYCBP2, SRSF6, RPS27, NDUFS3, MTHFD1, YTHDC2, RAE1, RCC2, TRIP6, EXOSC4, PPM1G, CTPS1, RCN2, PRPF8, PARP1, UPF1, USP34, USP9X, HMMR, NCBP1, GEMIN5, PSMD14, THOC2, CSK, FXR2, SNRPA1, KHDRBS1, RBMX, SEC23A, PSMC2, AQR, RCL1
Column: abb9149_Table_S2.xlsx-293T-TET2-FLAG-Table_S2_Mass_spectrometry_results_for_endogenous_SMCHD1-FLAG_in_ES_cells_and_TET2-FLAG_in_293T_cells
Caption: Table S2

Paper: PMC7817097
